Paper: PMC6425012
Source: Rummagene, which extracts columns of genes from supplementary tables. Genes are given as human symbols even where the study used another organism, and not in the table's order.

Column: 41467_2019_9302_MOESM8_ESM.xlsx-HepG2_heel_0_8-IMPLICATED_GENE
Caption: we only detected interactions for 6 of the 273 BMD loci investigated (Supplementary Data **5**)  Supplementary Data 5
Genes (5): B3GNT9 FRZB NOL3 SLX4IP SSR3

Column: 41467_2019_9302_MOESM7_ESM.xlsx-dexa_0_8-GWAS_LOCUS
Caption: GWAS loci to their target genes. Of the BMD GWAS loci in MSC-derived osteoblasts, **4**  Supplementary Data 4
Genes (16): SPTB SLC8A1 MTAP RERE TBPL2 SMAD9 WLS SMAD3 CCND1 USF3 SMG6 LEKR1 HOXC6 MEPE STARD3NL MED13L

Column: 41467_2019_9302_MOESM7_ESM.xlsx-dexa_0_4-GWAS_LOCUS
Caption: GWAS loci to their target genes. Of the BMD GWAS loci in MSC-derived osteoblasts, **4**  Supplementary Data 4
Genes (29): LEKR1 CSF1 ETS2 DNM3 GPATCH1 EN1 SUPT3H SPTB PSMD13 HOXC6 TBPL2 PKDCC SMAD3 TACC2 SMG6 SMAD9 USF3 CPED1 CCND1 MEPE MTAP SOST TCF7L1 SLC8A1 MED13L WLS RERE TMCO5A STARD3NL

Column: 41467_2019_9302_MOESM7_ESM.xlsx-heel_0_8-GWAS_LOCUS
Caption: GWAS loci to their target genes. Of the BMD GWAS loci in MSC-derived osteoblasts, **4**  Supplementary Data 4
Genes (25): SFRP4 PHLDB1 DLX5 DNM3 ANKFN1 KIAA2012 MLPH SLC8A1 SMAD3 FADS2 SMG6 SLC1A3 SPEN JAG1 SLX4IP KCNE2 IGFBP7 FRZB CRADD C11orf58 HOXA11 MEPE EN1 PLEKHG4 EMP1

Column: 41467_2019_9302_MOESM7_ESM.xlsx-heel_0_4-GWAS_LOCUS
Caption: GWAS loci to their target genes. Of the BMD GWAS loci in MSC-derived osteoblasts, **4**  Supplementary Data 4
Genes (45): DNM3 C11orf58 FOSB TBX3 EMP1 EN1 FRZB SOST MLPH CD68 NAA38 DAB2 THADA PCNX3 CD109 KCNE2 IGFBP7 DENND2B PLEKHG4 BTBD16 SLC8A1 SPEN PHLDB1 NFATC1 ACKR5 KIAA2012 SMAD3 DLX5 SMG6 SLC1A3 ANKFN1 CRTC3 SLX4IP MEPE STARD3NL JAG1 CRADD SFRP4 HOXA11 TPCN2 WNT4 DOT1L LEKR1 WNT2B FADS2

Column: 41467_2019_Article_9302.nxml--GWAS_Locus
Caption: with an open gene promoter. A total of 77 open baited regions corresponding to 8**1**  Implicated target genes at 46 BMD GWAS loci in hMSC-derived osteoblastsANKFN1C11orf58CCND1CRADDDLX5DLX6-AS1DNM3EMP1EN1EPDR1FADS2FRZBGMDS-AS1GNG12-AS1HOXA-AS3HOXA11HOXC6IGFBP7JAG1KCNE2KIAA2012KIAA2018LEKR1LINC00880LOC101929268MAPT/WNT3MED13LMEPEMLPHMTAPPHLDB1PLEKHG4RERERNU5F-1SFRP4SLC1A3SLC8A1SLX4IPSMAD3SMAD9SMG6SPENSPTBSTARD3NLTBPL2WLS
Genes (38): USF3 EPDR1 HOXC6 SLC8A1 MEPE EN1 JAG1 TBPL2 SPTB WLS KIAA2012 SLC1A3 FADS2 CRADD MLPH EMP1 PLEKHG4 RERE CCND1 SLX4IP STARD3NL MED13L HOXA11 IGFBP7 DLX5 PHLDB1 ANKFN1 SMAD3 SPEN C11orf58 SFRP4 FRZB LEKR1 DNM3 KCNE2 SMAD9 SMG6 MTAP

Column: 41467_2019_9302_MOESM4_ESM.xlsx-DEXA_BMD_loci-GWAS_Locus
Caption: as previously described43. Nine ATAC-seq libraries derived from four donors were sequenced (Supplementary Table **1**)  Supplementary Data 1
Genes (98): SMG6 SMAD9 NTAN1 ARHGAP25 DHH DGKD ZBTB40 MTAP MARK3 CEP112 TSHZ3 SOX9 SUPT3H GCKR TNFRSF11A GPATCH1 TCF7L1 KCNMA1 INSIG2 RAB11FIP5 MEF2C RUNX1 TMCO5A CD44 MIMS1 ANAPC1 SOST SMAD3 STARD3NL RBFOX1 DCDC1 IDUA SLC25A13 CYLD ETS2 MPP7 RPS6KA5 CPED1 GALNT3 CSNK1G3 CYP19A1 RSPO3 USF3 SLC30A10 KLHL42 TNFRSF11B LRP5 CSF1 EN1 LIN7C AQP1 ABCF2 DNM3 AXIN1 DUSP5 PSMD13 CTNNB1 TMEM263 WNT16 WLS APC JAZF1 SALL1 PTX4 HROB CCND1 GRB10 ADAMTS5 ZKSCAN5 CPN1 ZMAT4 MED13L SPTB FUBP3 SLC8A1 LEKR1 TACC2 JAG1 ATP2B1 RIN3 CDKAL1 RERE MAFB PKDCC AKAP11 SOX6 FOXL1 CCDC170 IZUMO3 MEPE WNT4 SP7 SPTBN1 BLID PLCL1 FZD7 HOXC6 TBPL2

Column: 41467_2019_9302_MOESM4_ESM.xlsx-DEXA_open_proxies_0_8-GWAS_LOCUS
Caption: as previously described43. Nine ATAC-seq libraries derived from four donors were sequenced (Supplementary Table **1**)  Supplementary Data 1
Genes (51): RERE TCF7L1 PSMD13 SOX9 CCND1 GALNT3 DGKD APC WLS SP7 RIN3 MTAP ANAPC1 SOX6 SMAD9 HOXC6 GPATCH1 KLHL42 PLCL1 STARD3NL CPN1 CPED1 MPP7 ABCF2 TBPL2 IDUA PKDCC AQP1 USF3 MARK3 DCDC1 CSNK1G3 LEKR1 CTNNB1 MEPE LRP5 FZD7 TNFRSF11B AXIN1 MED13L FOXL1 SLC8A1 HROB MIMS1 INSIG2 WNT16 TMEM263 SMG6 SMAD3 SPTB CDKAL1

Column: 41467_2019_9302_MOESM4_ESM.xlsx-DEXA_open_proxies_0_4-GWAS_LOCUS
Caption: as previously described43. Nine ATAC-seq libraries derived from four donors were sequenced (Supplementary Table **1**)  Supplementary Data 1
Genes (79): PLCL1 CSF1 MPP7 WLS ETS2 AQP1 AXIN1 SOST RAB11FIP5 ABCF2 CYP19A1 CSNK1G3 INSIG2 CDKAL1 SLC8A1 ZKSCAN5 SPTB CCND1 APC EN1 SMG6 JAZF1 HROB KCNMA1 STARD3NL CD44 SMAD3 CPED1 ARHGAP25 CEP112 IDUA MED13L SP7 AKAP11 FZD7 RUNX1 ADAMTS5 GCKR TACC2 CCDC170 TNFRSF11B PTX4 MARK3 WNT16 DGKD PKDCC ANAPC1 LIN7C GALNT3 MTAP LRP5 SMAD9 BLID DHH LEKR1 SOX9 DCDC1 MIMS1 CPN1 PSMD13 TMEM263 SOX6 DNM3 RIN3 TSHZ3 HOXC6 USF3 MEPE SPTBN1 GPATCH1 ATP2B1 SUPT3H KLHL42 RERE TBPL2 TMCO5A TCF7L1 FOXL1 CTNNB1

Column: 41467_2019_9302_MOESM4_ESM.xlsx-Heel_BMD_loci-GWAS_Locus
Caption: as previously described43. Nine ATAC-seq libraries derived from four donors were sequenced (Supplementary Table **1**)  Supplementary Data 1
Genes (206): PCNX3 PHLDB1 SSH2 ESR1 INSC RAB18 EPB41L2 HHAT TANC1 RAB11FIP4 KLF6 KCNMA1 AXIN1 SEPTIN5 MARK3 GPC6 USP31 ARHGAP24 BARX1 OTUD4 PLPP1 XBP1 MEOX2 HNRNPUL1 ATAD1 FAM133B SPEN CDK15 PKN2 ABO WNT16 TRPS1 JHY CDH6 NDP RERE PKD2L1 FAM9B EYA1 PRRX1 SF3A3 CCDC170 SLX4IP HMGCLL1 LRP4 NAV3 AFF1 XKR9 IRX5 EPDR1 DOT1L ZNF800 DICER1 CRADD ICA1L PDGFC THADA IDUA DMP1 MRPL28 RHPN2 JAZF1 MS4A6A WLS TBX3 KLF12 JUP RASGRF2 IGFBP7 SOST DOCK9 HOXA11 FRZB EYA2 L3MBTL3 CD109 CADM1 KIAA2012 LRP5 FGFRL1 TMEM18 ARID1A FMN2 HABP2 SBNO2 FZD7 CSNK1G3 SLC8A1 ATG7 SMAD9 RREB1 NTN1 ANKFN1 CMIP SEM1 BMP5 ERG SUN2 C11orf58 TBX15 SEMA3E ZNF638 ACTRT2 PLEKHG4 GFRAL EN1 ITCH IRS2 MTOR CPED1 SEPTIN9 SUSD5 BMP4 SOX6 MIMS1 TMEM135 TNFRSF11B PAPPA EYA4 SMAD3 DLX5 SYNE1 CREB5 BNC2 DDN SFRP4 SMARCAD1 FAM3C CD68 INPP5A SPTBN1 DAB2 PTCH1 MBL2 PLPPR3 B4GALNT3 AQP1 TNFRSF11A ZBTB40 WNT2B USP3 INSIG2 WNT4 CACNA1C BCAS3 MLPH TLE3 RSPO3 NCAM1 TCF7L2 STARD3NL PHF2 LEKR1 ZNF827 BMP2 RMND1 JAG1 SLC4A4 NIBAN2 PDE7B NAA38 KLF4 FOSB ACKR5 MMP14 RGS9 TMEM92 BAHCC1 AXIN2 FADS2 ITGB2 CRTC3 HLA-A AP1B1 NFATC1 ATXN7L1 DNM3 BAZ1A MPP7 AHNAK PPP1CB KREMEN1 UBE3D MEPE SUPT3H ARHGAP26 KCNE2 IGHMBP2 ERC2 SLC1A3 RARB PLXDC2 NGEF SMG6 CTNNB1 DENND2B FTO HDAC5 ABR TPCN2 MPDZ CYP19A1 PRSS23 BTBD16 EMP1 WNT1

Column: 41467_2019_9302_MOESM4_ESM.xlsx-Heel_open_proxies_0_8-GWAS_LOCUS
Caption: as previously described43. Nine ATAC-seq libraries derived from four donors were sequenced (Supplementary Table **1**)  Supplementary Data 1
Genes (91): CRADD AP1B1 SLX4IP HDAC5 EPB41L2 AXIN1 LRP5 PLEKHG4 THADA HHAT BMP4 RREB1 EN1 ZNF638 GPC6 TMEM18 PAPPA NDP ERC2 PHLDB1 CRTC3 FRZB MLPH NTN1 STARD3NL WNT16 EMP1 MS4A6A BMP2 CTNNB1 PPP1CB FTO KIAA2012 USP3 MIMS1 BTBD16 SFRP4 SPTBN1 B4GALNT3 DOT1L SLC4A4 FOSB NFATC1 CSNK1G3 ANKFN1 DLX5 PTCH1 PCNX3 CREB5 ITGB2 SLC8A1 PKN2 CD109 CACNA1C SF3A3 FADS2 SPEN SMARCAD1 MBL2 RGS9 BCAS3 IGFBP7 SMG6 ESR1 MEPE SLC1A3 ERG DICER1 RAB11FIP4 MARK3 KCNE2 SMAD3 SOST PDGFC LEKR1 ATXN7L1 L3MBTL3 HOXA11 EPDR1 CYP19A1 C11orf58 TBX15 RHPN2 FGFRL1 JAG1 RSPO3 TANC1 DNM3 TMEM135 TNFRSF11B ITCH

Column: 41467_2019_9302_MOESM4_ESM.xlsx-Heel_open_proxies_0_4-GWAS_LOCUS
Caption: as previously described43. Nine ATAC-seq libraries derived from four donors were sequenced (Supplementary Table **1**)  Supplementary Data 1
Genes (131): WNT16 SUPT3H EPB41L2 HDAC5 SPEN TMEM135 PPP1CB NFATC1 DNM3 FAM133B FADS2 HHAT MEPE TLE3 BNC2 RHPN2 CD68 RSPO3 ITCH DDN EYA4 TPCN2 TBX15 CCDC170 MLPH FRZB DOT1L MARK3 RAB11FIP4 BMP4 PLPP1 ANKFN1 XBP1 NAA38 RGS9 TNFRSF11B ARHGAP24 FGFRL1 ACKR5 USP3 AXIN1 KCNE2 LRP5 DICER1 CRADD CACNA1C JAZF1 KCNMA1 PHLDB1 BTBD16 SFRP4 PCNX3 GPC6 EN1 TMEM18 SLC8A1 L3MBTL3 DENND2B AQP1 PLEKHG4 SOX6 SLC4A4 ZNF827 NIBAN2 CYP19A1 ZNF638 RARB CTNNB1 DAB2 TRPS1 PTCH1 CREB5 B4GALNT3 OTUD4 PDGFC UBE3D ESR1 JAG1 TANC1 HOXA11 SMG6 CSNK1G3 MTOR SLX4IP HNRNPUL1 ATXN7L1 KLF12 SMARCAD1 THADA NTN1 XKR9 SMAD3 SLC1A3 CD109 KREMEN1 ITGB2 FOSB MEOX2 DOCK9 TBX3 CRTC3 EMP1 NDP MIMS1 MS4A6A SPTBN1 ERG SOST C11orf58 IGFBP7 BMP2 WNT2B PAPPA WNT4 NGEF BCAS3 PKN2 AP1B1 KIAA2012 SF3A3 STARD3NL RREB1 MBL2 SYNE1 DLX5 ARID1A LEKR1 ERC2 EPDR1 DMP1 FTO

Column: 41467_2019_9302_MOESM6_ESM.xlsx-implicated_R2_0_8-GENE
Caption: abundantly expressed (>50th percentile) in all three samples (highlighted in red in Supplementary Data **3**)  Supplementary Data 3
Genes (45): ATP6V1A SLC1A3 LEKR1 SNAI2 B3GNT9 WLS EMP1 COL6A3 HOXC4 SPP1 PHLDB1 SLC30A10 FRZB SMAD9 KANSL1 TRADD NAA50 SMG6 KTN1 CCND1 HOXC5 SKAP2 TIPARP NOG HIBADH STARD3NL HOXC9 SMUG1 SFRP4 SMAD3 CBX3 SPEN SOCS2 FADS1 IGFBP7 CDK15 SLC8A1 SSR3 FBXL8 TAX1BP1 RERE CES4A SPTB ZBTB17 EPDR1

Column: 41467_2019_9302_MOESM6_ESM.xlsx-implicated_R2_0_4-GENE
Caption: abundantly expressed (>50th percentile) in all three samples (highlighted in red in Supplementary Data **3**)  Supplementary Data 3
Genes (93): ZBTB17 CKAP5 RUNX2 CTTNBP2NL SLC8A1 ATG13 KANSL1 ETV4 SIRT3 IGFBP7 IQGAP1 FRZB HTRA1 DENND2B SLC17A5 CCND1 HOXC4 B3GNT9 FBXO34 DOT1L WNT4 PPP1R3B SIPA1 SFRP4 WDR88 ATP6V1A CBX3 TCF7L1 DYNC2LI1 ZBTB39 WLS SMAD3 ZEB1 NR1H3 HIBADH SKAP2 ENKD1 SLC30A10 CD300LG SNAI2 PHLDB1 ING3 SMAD9 SNX32 SLC1A3 FADS1 HOXC9 ZBTB4 HSPB7 EPDR1 HARBI1 PSMD13 PLEKHG4 SPEN NACA CES4A CHD3 MPDU1 ACP2 LTO1 KTN1 C16orf86 LEKR1 POLR2A CYB5D1 HOXC5 CPED1 SOST RERE LRP4 SOCS2 EMP1 SPP1 HSD17B6 NFATC1 CDK15 TRADD STARD3NL RTN2 SMUG1 SMG6 TAX1BP1 SSR3 ELMO3 COL6A3 NAA50 NAA38 FBXL8 NOG TIPARP AHCYL1 SPTB SATB2
